Paper: PMC9149297
Gene lists read by software from the paper's tables and supplementary files (Rummagene). Names were converted to human gene symbols, whatever the organism studied; row order is not kept.

Column: Data_Sheet_1.CSV--human_symbol
Caption: Click here for additional data file
Genes (481): FCGR1A, HCLS1, PPP6R2, MAD1L1, ARVCF, CCDC183, SPP1, PPM1K, SYT17, LRWD1, SLC30A2, ADAP2, CD274, KCNK6, ISG15, CST7, NR4A3, CILP2, GHITM, ZMYND15, SLC35E4, STK33, SELPLG, CCDC160, TAP2, DBX2, COX17, BCL3, NHERF1, LRIF1, TRIM21, IFIT1, SSTR3, GBP5, SLAMF9, INIP, LAPTM5, PRELID3B, C4B, KDM2B, BHLHE22, IRF7, TRIM59, ARL11, ATP5F1A, WDR82, RASSF4, LZTS1, RGS4, CMBL, GTF2H5, SOX4, GRN, MYCL, HSPB3, PLAUR, INSM1, IRF9, COL16A1, PSMB9, VSIR, NLRC5, GCNT4, FOXRED2, CFAP69, HERC1, PLXDC1, MRC1, UCP2, PLCXD1, TRMT2A, BHLHE40, PDCL, TCIRG1, TRIQK, NCF2, EXOC3L2, CTSA, ZDHHC8, LIN52, ELMOD1, PIGT, KCNT2, SYDE2, BCAP29, PLEKHA5, RCOR3, MATN4, FERMT3, ITPR2, PDLIM4, ITGBL1, LPIN2, APLN, CAPG, HPGDS, HLF, OSBPL1A, CD68, CCNG1, MLIP, FGD2, CNIH1, C1QB, SDC4, CSF1R, SMIM10L1, NRM, CRIP3, KCNH1, CCR6, ORAI1, C1QC, DUSP1, PIGZ, RAB9B, CD53, AIF1, SLC43A3, TOB1, CD9, USP2, TMEM267, BBS12, SHKBP1, CD300LF, RNF138, NRXN1, CBR3, TRIM25, EFNB3, ELFN1, WHAMM, RPL13A, ARG2, IFI35, MOB4, THAP6, ICAM1, CISD2, VBP1, MYADML2, JAKMIP1, LAIR1, MFSD2A, PKIG, BDNF, C1QA, LONRF3, AQP4, CD48, SOCS3, ARL6, SIPA1, THSD4, MYO1F, NCF1, HDAC9, CTSH, TOR3A, COMMD6, NPY1R, RTP4, GPR151, CREB3L1, NAPRT, MMP19, SLC35D2, GBP3, TRAPPC2, KAT6A, KLHDC1, TGIF1, RNH1, UBE2W, EIF2AK2, GMEB1, SBF2, NRAS, A2M, ENPEP, ZCCHC10, NIPA1, CELSR3, PROKR2, ZCRB1, KIRREL1, TLR2, CALCR, USP18, STAT3, CHORDC1, NOS1, ABCC3, OLFML3, DHRS1, PPM1N, TAPBP, RNF207, NDUFAF2, OGDHL, NFKBIA, CLEC5A, PIM3, PICK1, ZC2HC1A, TPRKB, PYCARD, HIRIP3, CYTH4, MYCBP, ZEB1, SPI1, IFIT3, APOE, NMI, GCC2, DIRAS2, UBR5, TMEM119, IRGM, GPR84, POLR3A, CXCL16, CLVS2, TSPAN4, REM2, AK1, LATS2, MAN2B1, EDN3, SCGB3A1, IFT88, CHRNA1, RASSF3, MYC, THG1L, KLF10, SLITRK2, SP110, RAC2, INF2, GFAP, CTSE, SLAIN1, ACYP2, CNN3, EZR, PTPN6, MAL2, CYBA, LPAR4, CSF1, ADGRL4, NAGLU, DYNLT3, KCNE5, KLHL36, ST8SIA4, IER5, TMEM176B, VAV1, INSIG1, DRC7, FOXG1, LRRC23, FGR, FBXO10, IRF5, PSMB8, SQLE, DUSP22, CD300A, CHGB, SLC75A1, CXCL10, ACTN2, CD22, CSHL1, METTL5, SMOX, SNX30, OASL, POLA1, BATF2, CNEP1R1, TIPE2, TNRC18, HKDC1, ADGRG5, PDGFC, TIPE3, SHMT1, FHAD1, LGALS3, NRSN2, EFNB1, MED7, BLNK, SNAPC5, LY86, VPS37B, UBE2V2, TIMP1, GAN, LAYN, RTN4, CD37, TET1, TMEM50B, PTGS1, PPID, IER3IP1, LPCAT2, BTK, ENDOD1, ANKRD2, PKIB, DYSF, KCTD4, NPBWR1, TMEM176A, AXL, PCSK1, CD86, IGFBP4, CD52, PDCD1, NEFL, HAVCR2, TSC22D3, MX1, JAG2, IL10RA, GALNT13, XIRP1, AMN1, NPTXR, NDST4, APBB1IP, ITGB2, S100A8, SPAG6, USP42, MVP, LNPEP, ASPG, UBA7, DUSP5, DOCK2, EME1, CLU, SMIM15, PARP14, RBM3, CDH24, TMEM68, ANKRA2, SGCE, ARPC1B, CEBPD, TRMT10A, LGALS3BP, BTG2, SNX20, RUNX1, FOSL2, HECTD1, CD72, S1PR3, CHPF2, GAL3ST3, KCTD12, STRC, UBE2L6, EPDR1, STARD4, SPTSSA, PIK3AP1, DDIT4L, RIGI, ARHGAP25, MPEG1, TFEB, PRDM8, ADAMTSL2, NRTN, VCAN, LYN, GLIPR2, IFIH1, HMGB3, CX3CR1, CEPT1, SNRPB2, LYPLA1, SPATA1, FANK1, PTGES3, TRPV6, PRPH, MSMO1, VPS29, PLEK, UMAD1, SLC6A3, SAT1, CEBPG, PLD4, CTSS, CTSD, EPHX4, RASL10B, RHOH, FCER1G, TMEM33, PLEKHH3, TYROBP, CXCL13, TMEFF1, ELOC, RBM24, NREP, PLSCR4, ANKRD34C, UNC93B1, NCF4, HCCS, HCK, PRDX6, GBA1, RARA, NADK2, PCDHB16, ARRDC3, TBXAS1, CSF3R, CD14, FCGR2B, LAG3, ITGAX, DDX60, PRSS12, BET1, BIN2, LYVE1, CRYZ, NEU1, NABP1, LPL, CTSZ, LAT2, XAF1, RNF39, CD63, SLC11A1, CRHR1, CAPZA1, TREM2, FUNDC1, TAP1, IRF8, C3AR1, HES5, TGM1, RND3, GNPDA2, SYPL1, RSPH1, DNAL4, BAZ2A, BST2, RLF, PGM1, TBR1, TWIST2, LGALS9, STAT2, MEI4, HSPB6, FDXR

Column: Data_Sheet_2.CSV--human_symbol
Caption: Click here for additional data file
Genes (1837): CSF3R, PON2, SOSTDC1, LCP2, RNF122, NCDN, BDKRB2, SLC9A5, GADD45G, BCO2, ARHGAP9, SMIM3, MAPK13, CD84, SVOP, MTM1, RB1, HPGD, SCARA3, AGBL4, EHD2, IYD, A2M, ARHGAP27, GOLM1, REST, KIF17, FXYD1, CYB5R1, GSAP, PXN, SCG5, HTR2B, KCNB1, HTR7, CORO2A, CNN2, CLN3, ADCY8, RPS6KL1, PIK3CG, CNIH3, HPS5, CPLX3, GGT5, SLC24A3, RASAL3, THSD1, MN1, GUSB, LY9, SAA1, PHF10, RHPN2, EFEMP2, PARP12, TCEAL5, PKM, MOB1A, VWA1, TMEM158, MATN4, SRGN, RAP1A, COL23A1, FRS3, ZNF319, MR1, ABCC3, LRRTM1, OTUD7A, CACNB3, ALKBH7, KCNJ12, RHOD, SLC25A44, SLC38A10, GRIPAP1, CLSTN1, PARP3, LAMP1, PTPN6, HMGB2, RIGI, MRPL54, FAM110B, TGFBR2, SPTBN1, SLA, RGS8, C1QTNF4, RAB21, RAB29, CHEK2, SLC43A3, STMND1, CD86, PDGFRA, BRINP2, RNF20, RGS7BP, CNN3, HSPA1A, CIAO1, TRPC7, ACTA1, IRF5, RBM22, CXCL16, DRAM2, LXN, JAKMIP2, HIGD2A, TGM1, TLR3, TNPO1, TRAF3IP3, SGSM3, HDAC5, HCLS1, FGL2, TUT1, GFAP, TNC, SEMA6B, CCL3, MSR1, FRRS1, DNASE2, LRRC3, FIGN, CD53, CPLX1, PRKCZ, FAM227B, ATP1A3, TREM2, POU2F2, SOX9, ACOT13, TMCC2, DOCK9, DPP3, RNF141, RBP1, CTBS, KLF9, NKX3-1, AHNAK, CPD, ZMYND15, TMCO4, GFPT2, BOP1, PADI2, C1QA, CASP6, SHROOM2, CD83, NHLH2, SYK, CD63, SOCS2, NRARP, RXFP1, ARMC6, TSPAN5, CTNNAL1, PLAT, IKZF1, KLC1, LPAR6, RAB31, TGIF1, CAMK2B, PDPN, SLC66A3, VSIR, RLBP1, JAKMIP1, SARM1, MYH7B, PPP2R2C, TEKT5, INPPL1, NRXN1, HACD4, SMAD3, ATP13A4, ELOVL6, SLC2A4, PPP1R13B, IMP3, GALNT6, MAP6D1, STBD1, KISS1R, STT3A, PLSCR2, CD36, SACK1D, BAZ1A, RASGRF1, SUSD3, LPCAT2, CST3, PIK3AP1, RNF157, PRICKLE1, IL6ST, PANX2, RET, ITGAX, MLST8, TRIM21, SLC6A8, HLF, DRD2, PCDHA12, ARHGAP19, ERCC3, PTPN18, DHFR, STXBP3, CRELD1, PLPPR2, ANTXR1, ABI2, CLTB, DDX54, QKI, SYNPR, AP1G2, SH2B1, BCL11A, CFAP221, PCBD1, ADAMTS9, MVK, MTRR, PRKCE, GPR84, CROT, FZD2, S100A1, ENGASE, CDK16, TPP1, PILRA, BIRC2, PKIB, PFKFB2, CD68, CTSC, CNR2, BTG1, ADGRF5, FBXL16, PFDN6, DKK2, ASAH1, LRCH1, VKORC1, RARRES2, PDLIM4, GALNT15, TAF11, APLN, ITGB8, LINGO1, TNFAIP2, ADCY1, RIMS2, ADD3, IL12B, PRDX1, NOLC1, CDKN1A, TRPM7, TMEM154, IPCEF1, TM7SF2, OLFML3, SSX2IP, GALNT14, ALPL, MYO6, MTMR10, ADSS1, STX1A, PGS1, MICU2, KCNA4, MRPS5, CD302, ABI3, RAB6A, EPN3, SDC2, NAA50, CAPRIN2, NUP85, SLC31A2, RIMKLB, CRHBP, ALKBH4, DPY19L1, AEBP1, FAM167B, ANKRD34A, GLIS3, TMEM52, VWA5A, IFIT1, ACKR5, NPC2, SH3GLB1, RUNDC3A, PRCP, DPYS, CHGA, SH3BP2, MYLIP, IRF8, CXCL1, ARHGAP45, COL16A1, TRPC3, DDAH2, CCDC120, PDGFB, RAD9B, BNIP2, MAPKAPK3, AMPD3, HYCC1, DCTN2, GMFG, FTH1, R3HDM2, RAB33A, PDE1A, GRM1, CD37, SALL3, NPL, GRM4, BEGAIN, SGK3, NT5E, TMEM106A, ATP13A3, LYPLA1, PARP9, ANXA4, GTF2H2, NUSAP1, SMURF2, OPALIN, EIF4EBP1, POU3F1, REEP1, MYC, SLAMF8, SHC2, CDH2, CD72, HEXA, IRF9, CD200R1, GLA, PHF13, SPATA13, SCG3, NOTUM, HCAR2, CREG1, PACSIN1, MYO1F, ADCYAP1, CPNE8, SLC10A7, NFIB, HIF1A, DGKG, PPFIBP2, CLEC6A, CPQ, SERP1, NEB, MAN2B1, SNAP23, AP1AR, TPM4, MYO1G, BTK, DAAM2, DAP, FGF21, CTSB, CNEP1R1, SLC29A1, GNA15, AGPAT2, SP110, KAT2B, QPCT, UNC119B, UAP1L1, GNG5, DYNLL1, DBNDD1, ADGRB3, CXCL10, RENBP, CHRNB2, PYCARD, MTMR7, CTSL, AK3, MYRF, HS6ST1, HABP4, GSG1L, NAAA, SPATA6, MED9, CLN8, WDFY1, TAPBP, PDLIM2, PLXNB3, PTPRC, THOP1, MS4A7, POSTN, VASP, VPS18, MDK, ANKRD55, NDUFS5, DDX24, ITPRIPL1, MERTK, NT5C, ALCAM, PAN3, PPP3R2, SLC11A1, DEPTOR, RGS10, TIFAB, MRAS, CAMKK2, LGALS8, MFSD1, CDK1, PLD4, MYO7A, EPHX1, FCGR2B, GPR34, LIMS1, HAVCR2, IL2RG, ERAP1, SLC7A7, TRPM1, ADRA1D, PDGFD, TNFRSF13B, MYOF, FERMT3, MED15, ASPRV1, MB21D2, GLDC, ASB7, LRRC32, NELL2, CD34, ISG20, RASL11B, SLC30A2, CASP1, ADAMTS15, CD70, NCKAP1L, FLNA, SPHK1, RHOU, CNMD, PPP1R3G, LAMP2, PTBP1, CYTIP, ARVCF, SH3D19, RTTN, TGFB3, KCNIP3, MBD2, SBNO2, CAPN3, NPC1, CCDC80, SVIP, TMBIM1, NAP1L3, MASP1, ARL11, ZNRF2, ADGRB1, GABBR2, MYH6, WWC1, SLAMF9, CBFB, ATP2B2, MEGF10, VAV1, LAT2, LONRF1, USP32, COPG2, HRH2, NATD1, RAP2B, RSRC1, NKD1, ARK2C, GBA1, BAIAP2, PSME1, SH3BGRL, PARP14, UGP2, ATP6V0D2, F9, RNASEH2C, PRRT3, RASGRP3, AFG3L2, LDAF1, SYT13, MYCN, TNS3, FCGR1A, BCL2L11, INSIG1, EIF2AK2, PPFIA3, RETSAT, TMEM176A, RHOA, RXRG, LZTS1, LYN, BASP1, SAT1, S100A11, HPCAL1, YARS1, DCAF13, BIN2, THAP4, SNRK, NCF1, NEFL, SKAP2, TMC6, LRRK1, USP20, SCAMP2, CAV2, ANXA2, MSH2, LAPTM5, SMIM10L1, SPATA2L, IL3RA, BATF3, CACNG5, DHRS1, INA, TGFB1, KATNBL1, MAML2, SP140, IL13RA1, CRTAP, GADD45B, LETM1, CR1L, KLHL6, PIK3R5, ARNT2, PCP4, CTSS, PROS1, ATF7, PRKD3, EPOR, KRT12, FYB1, UBE2D3, WAS, LRRC39, GTPBP3, ADRA2B, DPYSL3, DDT, LSP1, NCF2, RUNX2, CENPK, SPOCK2, MMP11, VAT1, FMOD, NELL1, SOCS1, FGF13, VASN, SLIT1, LIN7A, GPC5, GDF15, RUSC1, ADGRB2, RAB32, NCAN, TLR7, RBM3, MICAL2, MGMT, MAT2A, ZDHHC5, SOCS3, FMNL2, ADGB, CPNE7, FZD6, CARD11, RIPK3, KCNJ9, SPI1, PFKFB3, EYA4, FAM131C, GLI1, SEL1L3, KCNC2, NHLRC3, ELOVL7, DLGAP3, EZH2, AARS1, AP1S2, IRAK4, LCP1, CD14, HCK, LGALS3, IFT20, SKI, PAQR7, ARHGAP31, TMEM176B, FKBP4, P3H2, B4GALNT1, KCNC1, ABCA9, ABCC8, HAAO, PCDHA2, POLG, BIRC5, UVSSA, SERPINF2, RHOBTB2, CTSD, GNA13, APAF1, OAF, ANG, CALHM2, IGSF21, OLFM1, PTX3, CYBB, CAPNS1, IGDCC4, LTBR, NAT14, LRRC75A, CCDC97, GABARAPL1, RNF149, RAMP3, SLC44A3, GNG12, BHLHE40, WNT9A, FDFT1, GPN3, R3HDM4, ENTPD1, MYNN, LBH, CCDC85B, BMP4, LPXN, SULT1A1, KLHDC8A, IL1RN, NFE2L2, PPP2R5A, MCL1, NFKB2, DOK1, UBQLN4, TRIM40, REEP3, TFCP2L1, CYFIP2, GFRA4, DDX60, WNT4, LGR6, HSPH1, ANGPTL7, CD109, SPRR1A, TXNIP, CSF1R, TNFSF8, ANAPC5, PAX6, FABP7, RGS16, DIRAS1, DENND4A, LHPP, ST8SIA6, SEMA6A, LAG3, IFI27, ITGAM, CFH, MYT1L, BATF, SPG7, VWA3A, CLSTN3, NRP1, HOGA1, TUBG2, C4B, PMP22, RGS4, GPNMB, ASCL1, RTL6, COL26A1, CLU, NPHP4, FNDC3A, PROCR, PLCE1, NCOR2, MLXIPL, TOMM40L, SDC4, INF2, CARTPT, SEC31A, ITGA5, PDE1C, CBY1, PARVG, CYP46A1, IL10RA, MVP, RHOC, THBS2, C1QL2, STC2, UBTD2, METAP1D, NRXN3, ITPRIPL2, CNKSR2, ATP6V0E1, TBXAS1, IFITM2, TRIB2, DRC9, DNLZ, ITGAV, BRINP1, GNAL, SOAT1, CRY2, LGMN, RHOH, PTPRO, GSDMD, MAP3K9, ORMDL1, IGSF6, MAF, SEMA3E, EML1, BMP2K, SLC35F3, ARPC1B, FRRS1L, EFNA3, RELB, MAPK11, CRIPTO, MRPL38, CEBPD, GLTP, TSPO, KRCC1, PRRX2, PREB, ETFRF1, CAPZA1, LPL, ZCCHC24, ANXA3, LSM11, SPG21, DBP, PTPRZ1, OLFML2B, UCHL1, HPCA, FNDC3B, EMP3, TSPAN32, THBS3, STAT3, NIPSNAP3B, CAPG, SCARB2, TMEM266, S100A10, TLR1, AMPH, CPNE3, SLC7A10, ATG9A, FBP1, DOCK11, CP, HCN4, DCLK2, PITPNC1, SPPL2A, TMEM198, GRIK1, HLTF, YJEFN3, RCBTB2, CFLAR, SLC39A11, CCDC124, CTSZ, NMNAT3, MYO1E, ST3GAL5, NREP, MELK, NOTCH4, APBB1IP, ARFIP2, ELF1, VIM, LHFPL2, PBXIP1, PLXNB1, CTSE, VAMP3, CX3CR1, DOCK2, SSH2, MET, RAI14, NRROS, HMOX1, BCL2, ELK3, SUSD4, TRIM47, MSN, GPR12, EDEM1, NEFH, SHANK3, HHAT, CORO1B, ASPA, MAFB, SAMSN1, SYNPO2, LPAR5, VIPR2, PHF24, SOX11, CNN1, LIMK2, FGFRL1, RAP1B, EEPD1, ARHGAP25, TMEM63C, FGR, NRAS, LACTB2, MRPS6, STIP1, VRK2, TCF7L2, PCSK1N, FNDC5, MAFK, SDCBP, CLDN11, LYST, GDPD5, SPRN, SUCLG2, SHD, JPH3, WNT5A, SEMA4D, LTK, LGALS2, GPR153, PLPP3, CIDEB, ABCA1, ELMO1, C1QC, FBXO36, L1CAM, B4GALT1, KCNAB2, GLT8D2, ARHGDIB, MYZAP, RORA, NIPSNAP1, CCAR2, CTH, RARRES1, FXYD5, DCLRE1B, TUBB6, LIN7B, TNFSF9, LOX, HSPA1B, KIF5A, SLC39A4, MOSPD2, TCEAL6, DLX4, BAIAP2L2, SPOCK1, ACER3, TPCN2, ELOVL1, SASH3, HRH3, TXNRD2, ATF3, LGALS1, HDAC4, RNF125, CD9, KCNK6, SGK1, RHOQ, TUBB2A, STAR, TRIM27, APOD, PRKAA2, FABP3, PCSK2, CEBPB, ATP11C, DCTN1, ADAMTS4, TSPAN6, INPP5D, SLCO2B1, PSMB8, SPP1, BORCS5, FAM181B, NSF, PIKFYVE, SORL1, VOPP1, SOWAHC, ZEB2, GFPT1, SYP, CACNA2D4, KLK8, IL21R, PANK1, ANO6, ACAD9, P2RX7, PPP1CB, FMN1, CCNB2, RMDN3, IRF1, FGD2, TUBB3, RPS6KC1, NAPRT, MRPL32, CEBPA, NAGLU, INPP5A, CSF1, ADAM17, VCAM1, TEC, SDR39U1, ANKS1B, STMN1, TMOD1, CACTIN, RASGRF2, LOXL3, ADAM8, APOC4, NCF4, TGFBR1, CD52, P2RY6, HIPK3, HTR1F, TSPAN2, STAG1, YDJC, SYN1, RBP7, TFPI, C5AR1, IMPDH1, SCRG1, MDFIC, BABAM1, SH3GL2, WASF2, CD82, TUFM, RNF144A, CITED2, MMP12, TNF, EDEM2, B2M, IRGM, DNAJB13, SPIRE2, CRYM, MARCKSL1, SMARCA2, SULF2, ZBTB48, TCN2, EFHC1, MAPKAP1, GCNT1, CDC42EP3, NOS1AP, TNFRSF11B, TPSAB1, TMEM179, PDCD1, AXL, CX3CL1, BAP1, PLCG2, KIT, TNIP2, MGAT5B, GPR150, CTSH, LCN2, SLC15A2, CHRM2, EFEMP1, TTLL11, GALNT9, CAMK4, RNF213, PHF21B, NLRC5, GCNT2, TRIM67, GPR179, TCIRG1, ASPG, HEATR5A, ANKRD27, CYP7B1, CD48, C2CD4B, CCK, MGST1, BMP6, NAPEPLD, MTCH1, IL10RB, PTGES3, ARHGAP18, CNNM2, FLI1, ENPP4, MCEMP1, NSMF, LTC4S, EPHA8, TNNT1, ITPKB, FAIM2, PNOC, LMCD1, OSTF1, SUGCT, NIM1K, ORMDL2, NMNAT1, LIPH, AP3B2, GABRA4, CBX6, NEFM, PDE3B, CD300LF, RAVER2, CAP2, GNAZ, AQP4, ERN1, COIL, TRIP6, TARS2, OSMR, DAZAP2, NUAK2, IFI30, ATOH8, CCSAP, RABL6, ITPR2, KIF2C, TCF25, GIMAP1, DUSP5, PNRC2, RRP1B, EEF2KMT, REEP2, TGFA, SMARCD3, F3, TMEM191C, RND3, DBNDD2, GJB2, FOSL2, DOCK8, BRSK2, GPX1, TUBA4A, CSNK1G2, RAP1GAP, LRP3, PSME2, CCDC136, TAP2, DNAJC4, N4BP3, MS4A4A, SPSB3, NPY, FAM131A, FJX1, REEP6, CRB1, IGSF10, PLP2, PARM1, TMEM252, ZBTB20, GPX3, STOM, DNAJB5, LZTS3, ACTR3, C4A, CD180, MTCL3, PTPRE, WRNIP1, NRSN2, SLC5A11, SLC5A3, ANKRD34C, CRH, PEAK1, FEZF2, FOXB1, PRSS36, CFL2, ABHD4, LRRC59, IFNAR2, SMIM15, CAMTA2, STK32A, CD5L, GGH, CREBZF, TMED3, RTN2, PLPPR3, HIP1R, RAC2, TBC1D22B, CHADL, HSPB3, ENPP6, CELA1, PLEKHA6, ZNF423, ZNHIT6, WDR55, ID3, CPNE9, S1PR3, SRSF4, SMPD3, LIPA, OSBP2, ZFP36, DEF8, RASSF4, SOX3, RAB7B, RNASE4, ELMO2, CBX4, TMEM18, PLLP, CCL2, DNASE1L1, PANK3, CCR6, PCDHAC1, CSF2RA, TSHZ3, PARP8, PLEKHD1, ZSCAN20, RBFOX3, KCTD12, GPR137B, GNS, BOK, ANGPTL2, HES5, KCNJ2, PARP6, XIRP2, SLC1A5, PLCB2, KLK9, DPP6, CSRP3, LEF1, SLC12A8, ZDHHC22, PIEZO2, PEX6, DIRAS2, CLN5, NTS, MON2, SLC44A1, PLEKHO1, HVCN1, BBS10, SH3BP5L, HGF, GYG1, LRRC58, IDH1, NCOA5, SPTBN2, ALDH3B1, SERP2, AFP, SLC29A3, ARHGAP30, ITGAD, ABCF1, CFAP263, UBASH3B, ADAMTSL3, GLE1, FAM180A, WSB1, PRPF40A, DUSP26, PRKG2, PHKB, MFAP3L, CTSA, RRAS2, LEPROT, SAMD9L, IGFBP5, TUBA1B, SORCS1, SHOX2, KCNN3, RIN2, PLA2G4A, REPIN1, TMEM63B, SLC15A3, PROCA1, AIF1, NEDD4L, ZBP1, SSC5D, PHF6, RERG, PANK4, CCND1, FER1L6, MMP3, GMFB, SPTBN4, DDN, CXCR6, FNIP2, HACD2, GPR61, UBE2L6, RBM47, CXCL13, MOG, POLR2L, RGS7, STARD8, TES, PCDHAC2, ADCY7, VCAN, TICAM2, CATSPER3, LGALS3BP, GADD45A, CASP3, DOCK4, PTTG1IP, PIGH, FOXQ1, PLXNB2, CMBL, IL18, ITGB1, GAS7, WIPF1, VIPR1, ZC3HAV1, NPPC, TIPE2, CLEC7A, SYCE2, PPCDC, LCORL, SLC30A7, SPSB1, PRDX6, HPN, NDUFB11, PLEKHG6, SH2B2, KPTN, FCER1G, IGFBP6, TSPAN15, TTC7B, SPTAN1, NCS1, IL33R, CCR5, MYD88, FOXJ1, HSPB8, LRTM2, TAGAP, NETO2, LRRCC1, PPM1J, SPAG5, MARCKS, LPP, ITGB5, PTGES, CDSN, P2RY12, MATN2, SMYD3, AIM2, UBA1, STAG2, EXOG, TEP1, IP6K3, SYNGR2, RIMS3, CASP8, FCHO2, DHRS13, LPCAT3, TLR2, ABCG1, TIFA, SPSB2, TUBB, KCNK4, GNB4, DNAH14, C1QB, ZNF18, TMEM164, FKBP7, APOBR, IL6R, ROCK1, NEBL, CMTM6, CKLF, CALY, LRRN2, S100A16, HSPB6, GTF2A1, AARS2, CISH, RFTN1, LRRC49, GALNT3, LRFN1, GNL1, ATP5PD, CBS, CPNE4, CYBRD1, APOBEC1, C2CD2L, GPR183, SMPDL3A, LIMD1, SLC1A2, TOB1, CLEC5A, TNNI2, RBMS3, TSC22D4, MAPK8IP2, CIT, RBKS, GLIPR1, RHOJ, ARPC5, SNAP47, PLIN4, RGS20, RNF2, CDH6, PTPN5, APBA2, DKK3, UCP2, CTNNA3, SLC17A7, PPRC1, APOC1, LY86, FLRT1, IER3IP1, MMP19, C3AR1, STX2, CIMAP1B, SYT1, SLC37A2, ATG13, DSCAML1, CLIC1, CYBA, DMTN, PTGS1, TRIM9, ICAM1, AIFM3, TMEM178A, MRPL34, RUNX1, HFE, GNGT2, ATG4A, HRK, CST7, CD24, SFT2D2, GALNT1, PTBP3, HEATR5B, FBXO41, TAX1BP3, PLCH2, RGS1, SMOC1, SERPINB8, ATP8B2, ARHGEF26, SSR3, ZAP70, NDUFA13, UFSP1, GABPB2, PDXP, PROSER2, MCC, HDAC1, SOCS4, GAS2L3, HOMER2, CH25H, REM2, PJA1, MITD1, DDC, TIMP1, RRAD, YIPF6, PLAUR, CCL5, PSMB9, ALDH1L2, PTGR1, PGF, SOX13, RBPJ, FKBP10, DPY19L4, OSBPL5, MTERF4, CRIP1, CD300LB, PLIN2, KCNJ14, TIAM1, ITGB2, PON3, BIN3, FKBP5, CADM1, GLIPR2, FAS, NUDC, ELMOD3, TGM2, ECEL1, ADAP2, TAGLN2, PBK, SLC16A10, ZFPM2, PLEK, ZIC3, TCF12, DTX1, PLEKHA1, SLC25A45, S100A6, KLHDC3, SURF6, ANXA9, UBE2C, PRELID2, SNX25, LGALS9, MICAL1, TMEM260, CYTH4, NXPH3, SNX19, GPR15, CD44, PAFAH1B3, BCS1L, ST6GAL1, UNC93B1, EPB41L2, CRLF1, SGPL1, B3GNT7, CFTR, TEKT1, RAB3IP, PPP1R17, RAB6B, BCL3, CASP4, CIMAP1D, TMEM123, VGF, MPEG1, CTDSPL, ENTREP3, PLA2G6, FXYD6, SLC25A43, PPP1R18, FAN1, LITAF, SBSPON, AIF1L, MAGT1, ADORA1, TMEM37, FBXL7, GSN, SCIMP, CBR1, TPD52L1, IFI35, SPC25, ADGRG6, SLC12A2, STAB1, MAZ, TGFBI, APOE, TMTC1, ADGRA1, ODC1, FN1, IL18BP, OR4M1, STAP1, ATP8A1, ABHD8, PABPC1, PLPP2, IMPA2, CRIP2, NUPR1, NRP2, SH3BP4, HCFC1R1, COX8A, IL1A, STK3, IGHMBP2, CCL4, AKAP1, CPXM2, COL1A1, TMEM86A, KCNN1, GSTM1, ZNF431, SHB, MAEA, CAMKK1, PLA1A, MMP15, CRMP1, GNAI2, HEBP1, DYM, PATL1, ABLIM3, HCST, CNIH2, WNT9B, SMNDC1, TNNI1, JUNB, PPP2R3A, DGKH, LAIR1, CCDC28B, CMTM3, RRBP1, SNAPIN, NXN, LMO2, CCDC117, PRKCD, ACSL6, RNF13, NFKBIA, CRLF2, ADARB1, ATP2A1, TMEM47, KIF20A, P2RY13, SEMA3D, LRGUK, SAMD8, S100B, FAM163A, HK2, TUBB2B, MILR1, ATP5F1B, ASIC2, EBI3, DAPK1, BTBD17, FLNC, RUSC2, CLEC11A, LDLRAP1, SLC10A4, PIK3IP1, PLEKHF1, SIAH3, IL1B, GRN, NT5DC2, IFI44, PYROXD2, ANKRD28, RPH3AL, PLD3, PGAP2, SERPING1, SNRPD2, GPR65, UNKL, MTUS2, ATP8A2, RAB3IL1, CERS2, SLC4A3, TYROBP, C1QL1, HPGDS, SAC3D1, KLK6, EVI2A, TMEM119, LY96, CCRL2, SPTSSA, HAL, MLPH, PPP1R11, LRIG1, JPT2, UBTF, LRRC3B, PLEKHA2, CYB5R3, XAF1, ZFP14, IL36R, POLR3E, PPP2R2B, CAPN6, CCL7, TTLL1, MMP24, PPP1R12C, SLC27A4, SYPL1, HSPB1, IL33, NFATC1, GALC, MITF, NOTCH3, GPR4, SLITRK3, AGK, CTR9, DALRD3, TERF2IP, NAALAD2, RAB3B, TST, RRAS, GOT2, FHDC1, TRIM62, NEK6, VPS4A, ZDHHC20, SFRP4, PID1, KCNJ11, CAPN5, DHX58, OTUD3, CD74, XYLT2, CD300A, DENND1B, KIFC2, ANKRD13B, PICK1
